Paper: PMC8339928
Source: Rummagene, which extracts columns of genes from supplementary tables. Genes are given as human symbols even where the study used another organism, and not in the table's order.

Column: fonc-11-693321.nxml--Immune_checkpoints
Caption: years on 17 immune checkpoints to clearly highlight aspects as to their expression ( **Table 1**)  Immune checkpoints structure and expressionPD-1CTLA-4LAG-3TIGITTIM-3SIGLEC-15IDO-1VISTA (B7-H5)VTCN1 (B7-H4)CD276 (B7-H3)CD70CD47TNFSF14 (LIGHT)TNFRSF4TNFRSF9TNFRSF18 (GITR)CD28
Genes (9): CTLA4 IDO1 TIGIT CD47 TNFRSF4 SIGLEC15 CD70 TNFRSF9 CD28
